Gene lists read by software from the paper's tables and supplementary files (Rummagene). Names were converted to human gene symbols, whatever the organism studied; row order is not kept.

Genes (6): ATP5ME, ATP5MG, COX6A1, COX8A, NDUFA2, NDUFB8
Column: Table_1.DOCX-0-Gene
Caption: the KD-CAL- group. As shown in Figures 3C,D, genes associated with oxidative phosphorylation (OXPHOS) (**Supplementary Table 1**)  Click here for additional data file

Genes (16): ALDOA, ATP5IF1, ATP5ME, ATP5MG, COA6, COX6A1, COX8A, CYCS, MT-ATP8, MT-ND5, NDUFA2, NDUFB8, TEFM, TMSB4X, UQCC2, UQCC3
Column: Table_1.DOCX-1-Gene
Caption: the KD-CAL- group. As shown in Figures 3C,D, genes associated with oxidative phosphorylation (OXPHOS) (**Supplementary Table 1**)  Click here for additional data file

Paper: PMC7937974
